Paper: PMC13729715
Gene lists read by software from the paper's tables and supplementary files (Rummagene). Names were converted to human gene symbols, whatever the organism studied; row order is not kept.

Column: v1.xml-Table_1-Target
Genes (7): AXL, EGFR, DLL3, CD276, ALCAM, ERBB3, TFRC
